Paper: PMC9283388
Gene lists read by software from the paper's tables and supplementary files (Rummagene). Names were converted to human gene symbols, whatever the organism studied; row order is not kept.

Column: 41598_2022_14850_MOESM2_ESM.docx-2-Sample
Caption: seedlings under different nitrogen stress treatments were significantly different (Table 1 and Supplementary Table **S1**)  Supplementary Information 2
Genes (5): CYRIB, EPB41, RLN2, SPTA1, SPTB
